Paper: PMC12192892
Source: Rummagene, which extracts columns of genes from supplementary tables. Genes are given as human symbols even where the study used another organism, and not in the table's order.

Column: ijms-26-05463.nxml-Table_1-
Genes (10): CEBPA, FOXC1, HSF1, IRF7, MECOM, NF1, PBX1, SOAT1, STAT5A, YY1

Column: ijms-26-05463.nxml-Table_2-MCC
Genes (17): CCNA2, CCNB1, CKS2, E2F7, ESPL1, HAAO, HELLS, MCM10, MELK, MKI67, NCAPG, NCAPH, NDC80, ORC1, PLK1, PLK4, RAD54L

Column: ijms-26-05463.nxml-Table_2-DMNC
Genes (17): ANAPC11, CCNA2, CCNB1, CHFR, DTL, E2F7, ESPL1, EXO1, GTSE1, HELLS, MELK, MKI67, NCAPG, NCAPH, NDC80, RAD54L, SPC25

Column: ijms-26-05463.nxml-Table_2-MNC
Genes (18): ANAPC11, ASPM, CCNA2, CCNB1, DTL, E2F7, ESPL1, EXO1, FOXP4, FZR1, MCM10, MELK, MKI67, NCAPG, NCAPH, NDC80, PLK4, RAD54L

Column: ijms-26-05463.nxml-Table_2-Degree
Genes (17): ANAPC11, CCNA2, CCNB1, CKS2, E2F7, ESPL1, FZR1, HELLS, MELK, MKI67, NCAPG, NCAPH, NDC80, ORC1, PLK1, PLK4, RAD54L

Column: ijms-26-05463.nxml-Table_2-EPC
Genes (18): CCNA2, CCNB1, CHFR, DTL, E2F7, ESPL1, EXO1, FZR1, GTSE1, HELLS, MCM10, MELK, MKI67, NCAPG, NCAPH, NDC80, RAD54L, SMC4

Column: ijms-26-05463.nxml-Table_2-MCC_ꓵ_DMNC_ꓵ_MNC_ꓵ_Degree_ꓵ_EPC
Genes (10): CCNA2, CCNB1, E2F7, ESPL1, MELK, MKI67, NCAPG, NCAPH, NDC80, RAD54L

Column: ijms-26-05463.nxml-Table_3-MCC
Genes (20): ASPM, AURKA, BUB1, BUB1B, CCNB1, CCNB2, CDC20, CDK1, CDKN3, CENPE, CENPF, DLGAP5, HMMR, KIF11, KIF15, RRM2, TOP2A, TTK, UBE2C, ZWINT

Column: ijms-26-05463.nxml-Table_3-DMNC
Genes (19): AURKA, BUB1, BUB1B, CCNB2, CDC20, CDKN3, CENPE, CENPF, DLGAP5, GTSE1, HMMR, KIF11, KIF15, PKMYT1, SPC25, TOP2A, TTK, UBE2C, ZWINT

Column: ijms-26-05463.nxml-Table_3-MNC
Genes (19): ASPM, AURKA, BUB1, BUB1B, CCNB2, CDC20, CDKN3, CENPE, CENPF, DLGAP5, GTSE1, HMMR, KIF11, KIF15, RRM2, TOP2A, TTK, UBE2C, ZWINT

Column: ijms-26-05463.nxml-Table_3-Degree
Genes (19): ASPM, AURKA, BUB1, BUB1B, CCNB2, CDC20, CDK1, CDKN3, CENPE, CENPF, DLGAP5, GTSE1, HMMR, KIF11, KIF15, RRM2, TOP2A, TTK, UBE2C

Column: ijms-26-05463.nxml-Table_3-EPC
Genes (18): ASPM, AURKA, BUB1, BUB1B, CCNB2, CDC20, CDK1, CDKN3, CENPE, CENPF, DLGAP5, GTSE1, KIF11, KIF15, RRM2, TOP2A, UBE2C, ZWINT

Column: ijms-26-05463.nxml-Table_3-MCC_ꓵ_DMNC_ꓵ_MNC_ꓵ_Degree_ꓵ_EPC
Genes (10): AURKA, BUB1, BUB1B, CCNB2, CDC20, CENPE, DLGAP5, KIF15, TOP2A, UBE2C
